Source: Rummagene, which extracts columns of genes from supplementary tables. Genes are given as human symbols even where the study used another organism, and not in the table's order.

Genes (329): AACS ABCC10 ABHD10 ABHD3 ACACB ACBD6 ACKR1 ACSL1 ADCK2 ADGRG1 ADI1 ADIPOQ ADIPOR2 ADM AGTPBP1 ALDH18A1 ANKMY2 ANP32A APOBEC3A APOBEC3H ARIH1 ARL1 ARL3 ARMC7 ASB13 ASPRV1 ATAD3C ATP6V1E2 AZI2 B3GNT8 BATF BCL3 BCS1L BIN2 BMP8B BOLA2B C2CD2L CA1 CA4 CAMKK2 CASP5 CCNT1 CCR1 CD164 CD69 CDCA7L CDRT4 CEACAM3 CGRRF1 CHD9 CHST12 CLEC18C CLEC1A CLEC7A CLN5 COL9A2 COX7C CPSF1 CRLS1 CSTA CTR9 CUEDC1 CXCL3 CYP2C9 DCUN1D5 DDI2 DECR2 DEFA1 DEFA1B DEFA3 DERL2 DHX32 DNAAF10 DNAAF11 DOCK5 DUT DYNC2I1 E2F2 EDC3 EFR3A EGLN1 ELAC2 EOMES EPHB4 ERCC3 ERGIC2 ESCO1 EVI2A EVI2B F2RL1 FADS1 FADS6 FAM162A FCGR3A FCHO2 FECH FFAR2 FNIP2 FOSB FOXO6 FOXRED1 FPR2 FUS FXYD6 FZD2 GDPD1 GFUS GMFB GPR146 GPR171 GPX8 GRINA GZMA H2AC18 H2AC20 H3C4 H4C8 HACD4 HADHA HEATR6 HEMGN HERC3 HINT1 HMGB1 HSH2D HTT IDE IGSF6 IL1B INSR ITIH3 ITLN1 IVD JUN JUNB KBTBD8 KCNJ15 KCNJ2 KCNMB1 KCTD18 KCTD7 KIAA0232 KIAA0408 KIFC3 KLF1 KLF9 KRT1 LAG3 LILRA5 LIMK2 LIMS1 LIN7A LRRC42 LRRC57 LSM6 LY75 LY96 MAK MAPK6 MBD4 MBTD1 MDFI MDP1 MFSD11 MICALL1 MLYCD MMP9 MRM3 MRPL13 MRPS28 MSI2 MUC20 MVD NFIX NFYB NOTCH4 NPNT NT5M OAZ3 ODAD4 OPLAH OPRD1 ORAI3 OSGIN2 OXR1 P3H1 PAQR7 PDGFRB PDK1 PDZK1IP1 PIGK PIK3CB PIP4P2 PITPNA PNO1 POLR1F POLR2D POLR2L POLR3C POLR3E POMC PPIB PPP1R15B PPP1R16A PROK2 PRR20D PSG9 PSMA2 PSMA6 PTAR1 PTGR2 PTMA PTPRU PUSL1 PXDN RAB3D RABEP1 RANGRF RAP1GAP RAP2A RAX2 RBX1 RC3H1 RDH13 RGS18 RHBDL2 RHOBTB3 RIMBP3B RIMS3 RPGRIP1 RPL17 RPL9 RPN2 RPP14 RPP25 RPS15A RPS17 RPS27 RPS3A RPS6KA2 RSL24D1 RUNDC3A S100A8 SBNO2 SCOC SEC14L4 SERPINA5 SETBP1 SFTPD SIPA1L2 SLC22A15 SLC22A4 SLC27A4 SLC29A3 SLC2A14 SLC35D2 SLC38A9 SLC43A1 SLC7A5 SLC9D1 SNX13 SNX4 SOCS6 SPC24 SPRED1 SRFBP1 SRXN1 ST3GAL4 STAM SUB1 SUMO1 SYT16 SYT3 TGFA TGM3 TIMM13 TIMM44 TLE1 TLK1 TLR2 TMCO1 TMCO6 TMEM158 TMEM174 TMEM39A TMPRSS9 TNKS2 TOGARAM1 TPCN1 TPST1 TRAPPC5 TRIM68 TSPAN1 TTC16 TTC33 TUT1 TXNDC9 TXNL1 UQCRQ USH1G USP47 VASH1 WDR86 YKT6 YPEL1 ZBTB43 ZDHHC23 ZFP82 ZMYND19 ZNF101 ZNF17 ZNF224 ZNF256 ZNF34 ZNF35 ZNF350 ZNF397 ZNF426 ZNF557 ZNF563 ZNF671 ZNF679 ZNF7 ZNF728 ZNF773 ZNF79 ZNF841 ZNF860 ZW10
Column: 41380_2024_2484_MOESM10_ESM.xlsx-Hoja2-hgnc_symbol

Genes (197): ABCC4 ABCG1 ACOXL ARMC3 ATP6V0A2 ATXN1 ATXN2 BLCAP BRSK2 C22orf39 C4orf50 CAV2 CCDC148 CCDC191 CCDC91 CD247 CDH13 CHAT CHORDC1 CNTLN CNTNAP5 COL23A1 COL25A1 COL27A1 COL2A1 COL6A3 COX6B1 COX7A2L CPNE9 CREB5 CSMD1 CSRNP1 CTNNA3 CTNNAL1 CWC15 CXADR CYP2C9 DAAM1 DAB1 DAPK1 DCC DDX55 DDX60L DGKB DIPK1A DMRT1 DMRT3 ECM2 EML4 EMP3 F13A1 FARP1 FGF12 FHIT FPR1 FPR2 FRMPD4 FSCB GABRA4 GJA1 GLRA2 GNAO1 GPA33 GPAM GSTZ1 GTF2H3 GUCY2F HAAO HABP2 HHLA2 HIRA HLCS HSD17B4 IDS IFNAR1 IGF1 IGSF1 IL15RA IL1RAPL1 IWS1 KCNB1 KCNG3 KCNH1 KCNK6 KCNS3 KDM4C KDM4D LGALS2 LIPC LMCD1 LRRTM3 LRTM1 LSAMP LUZP2 MACROD2 MAGI2 MAN1A1 MAOA MATN3 MEF2A MKLN1 MMP14 MOCS1 MS4A3 MTA3 MTHFS MTMR14 MYH13 NAALAD2 NECTIN1 NEDD4 NMI NOS1 NPAS3 NR3C2 NTRK2 OCM2 OR5I1 OXER1 PAM PAPPA PARP8 PCSK2 PGLYRP4 PGRMC2 PIK3R1 PLCB4 PLEK PLXNA4 PMM2 POMT2 POU2F1 PPFIBP1 PRKCB PRKCE PRKD1 PRKN PTPN11 PTPRT RAB3IL1 RALB RALYL RBMS1 RCBTB1 REG1A RFLNA RGS13 RGS7 RPL39L RPS6KA2 RTL1 RXRG SEMA6D SETBP1 SGCZ SHH SIPA1L3 SKAP2 SLC14A2 SLCO3A1 SLCO5A1 SLIT1 SMARCC1 SMG1 SOBP SOSTDC1 SRD5A2 SRPX STK24 STXBP6 SYNE1 TAFA2 TBCB TCF15 TCTN2 TERF1 TFF3 TGFBR3 TGM3 THEMIS TLR8 TMED2 TMEM168 TNFAIP6 UBL3 UFD1 UGDH UNC5C USP10 UTRN VWA5A WDR35 XDH YIF1B ZNF540 ZNF571 ZNF573
Column: 41380_2024_2484_MOESM14_ESM.xlsx-Sheet1-Unnamed_2

Genes (244): ABCC4 ABCG1 ACOXL ADM AGO4 ARMC3 ASPRV1 ATP6V0A2 ATXN1 ATXN2 B3GNT8 BCL3 BLCAP BRSK2 C22orf39 C4orf50 CAMKK2 CASP5 CAV2 CCDC148 CCDC191 CCDC91 CCR1 CD247 CDH13 CEACAM3 CHAT CHORDC1 CLEC1A CLEC7A CNTLN CNTNAP5 COL23A1 COL25A1 COL27A1 COL2A1 COL6A3 COX6B1 COX7A2L CPNE9 CREB5 CSMD1 CSRNP1 CSTA CTNNA3 CTNNAL1 CWC15 CXADR CYP2C9 DAAM1 DAB1 DAPK1 DCC DDX55 DDX60L DGKB DIPK1A DMRT1 DMRT3 DNAAF11 DOCK5 ECM2 EGLN1 EML4 EMP3 F13A1 F2RL1 FARP1 FFAR2 FGF12 FHIT FPR1 FPR2 FRMPD4 FSCB GABRA4 GJA1 GLRA2 GNAO1 GPA33 GPAM GSTZ1 GTF2H3 GUCY2F H2AC20 H3C4 HAAO HABP2 HERC3 HHLA2 HIRA HLCS HSD17B4 IDS IFNAR1 IGF1 IGSF1 IGSF6 IL15RA IL1B IL1RAPL1 IWS1 JUN JUNB KCNB1 KCNG3 KCNH1 KCNJ15 KCNK6 KCNS3 KDM4C KDM4D KIAA0232 LGALS2 LILRA5 LIMK2 LIN7A LIPC LMCD1 LRRTM3 LRTM1 LSAMP LUZP2 MACROD2 MAGI2 MAK MAN1A1 MAOA MATN3 MEF2A MKLN1 MMP14 MOCS1 MS4A3 MTA3 MTHFS MTMR14 MYH13 NAALAD2 NECTIN1 NEDD4 NMI NOS1 NPAS3 NR3C2 NTRK2 OCM2 OPLAH OR5I1 OSGIN2 OXER1 PAM PAPPA PARP8 PCSK2 PGLYRP4 PGRMC2 PIK3CB PIK3R1 PLCB4 PLEK PLXNA4 PMM2 POMT2 POU2F1 PPFIBP1 PRKCB PRKCE PRKD1 PRKN PROK2 PSG9 PTPN11 PTPRT RAB3D RAB3IL1 RALB RALYL RBMS1 RCBTB1 REG1A RFLNA RGS13 RGS7 RPL39L RPS6KA2 RTL1 RXRG SBNO2 SEMA6D SETBP1 SGCZ SHH SIPA1L2 SIPA1L3 SKAP2 SLC14A2 SLC22A15 SLC22A4 SLC2A14 SLC9D1 SLCO3A1 SLCO5A1 SLIT1 SMARCC1 SMG1 SOBP SOSTDC1 SRD5A2 SRPX ST3GAL4 STK24 STXBP6 SYNE1 TAFA2 TBCB TCF15 TCTN2 TERF1 TFF3 TGFA TGFBR3 TGM3 THEMIS TLR2 TLR8 TMED2 TMEM168 TNFAIP6 TPST1 UBL3 UFD1 UGDH UNC5C USP10 UTRN VWA5A WDR35 XDH YIF1B ZNF397 ZNF540 ZNF571 ZNF573
Column: 41380_2024_2484_MOESM15_ESM.xlsx-Sheet1-Unnamed_6

Genes (66): ACOXL APP BLCAP CNTNAP5 DIPK1A DMAP1 E2F5 ELAVL1 ESR1 ESRRA ETV4 GATA4 GLRA2 H2AC20 H3C1 HERC3 HMG20B ID3 IGSF6 IKZF1 IL1B KDM4C KDM5B KIAA0232 KLF11 KLF16 L3MBTL2 LIMK2 MLLT1 MTA2 NCOR1 NFYC NRF1 PHF8 PIK3CB PLXNA4 POLR2A PRDM1 RALB REST SAP30 SEC23A SLC2A14 SMAD5 SMARCA5 SP7 SSRP1 ST3GAL4 TCF7 TEAD3 TFE3 TFF3 TGIF2 THRB TMED2 TRIM28 UBC WRNIP1 ZBTB7A ZNF335 ZNF341 ZNF540 ZNF547 ZNF580 ZNF585B ZNF641
Column: 41380_2024_2484_MOESM16_ESM.xlsx-Sheet1-Unnamed_2; 41380_2024_2484_MOESM17_ESM.xlsx-Sheet1-Unnamed_1

Genes (274): ABLIM1 ACSL1 AHNAK AKAP12 ALDH2 AMDHD1 ANKIB1 ANKRD29 AP3D1 APAF1 APEH APOL2 AREG ATP2B4 ATP6V0A1 ATP6V1E1 AXL B4GALT5 BAX BCL2A1 BIK BIRC5 BMP7 BRCA1 C8A CA3 CACNB3 CAD CALM3 CAPG CAPN1 CAPRIN1 CASP14 CCDC180 CCDC88C CCL14 CCND1 CCSAP CD24 CD27 CD44 CDC23 CDCP1 CDK4 CDON CLCN3 COPG1 COPZ1 CRIP2 CRYGS CTTN CXCL2 CXCL3 CXCL8 CXCL9 CYP51A1 CYTH1 CYTH3 DCAKD DCTPP1 DDX19B DDX6 DHCR7 DKK1 DLL1 DNAAF3 DOK6 DTX1 E2F5 EDEM3 EEIG1 EGFR EIF4G1 EMP1 EPB41L2 F11R FADS1 FAM216B FBLN2 FICD FIG4 FKBP8 FLOT2 FMNL3 FNDC3B FOS FOXP1 G3BP2 G6PD GATA4 GCH1 GDF5 GFPT1 GPD2 GPR156 H1-10 H1-5 H2AC20 H3-3A H3-4 H3C1 H3C15 H3C3 H4C11 HACD2 HIPK3 HMOX1 HOOK1 HSD3B7 HSP90B1 HSPA1A HSPA1B IGF1R IL6 IMPDH1 INHBB INPP5F ISG20 ITGA1 ITGA6 ITGB4 JUP KCNH1 KCNH2 KIF2A KIF2C KIF4A KIF5B KIT KLF13 KLF4 KLHDC4 L1CAM LEMD3 LIFR LRP1 LRRC8A LZTFL1 MAGI1 MCM2 MCM3 MCM4 MCM5 MCM6 MCM7 MEF2A MET MFN2 MKI67 MKNK2 MMD MOV10 MRE11 MTA2 MXD4 MYC MYO18A MYO3B NAB1 NAIP NANOG NCAPG NDRG1 NELFCD NEUROD2 NFAT5 NHSL3 NNT NOTCH2 NOTCH3 NR4A2 NRP1 NT5E NUMB NUP210 P3H3 PARD6B PDCD4 PER1 PIGT PIK3CA PIM1 PLAGL2 PLEKHH2 PLXNA4 PNPLA6 POLD1 POU5F1 PPARA PPM1H PPP1R10 PPP2R5A PRKG2 PTPRJ PXYLP1 PYGB RALB RAPGEF2 RASSF5 RBCK1 RBM47 RCAN1 REDIC1 REEP3 RGP1 RICTOR RIPK2 RNF213 RPRD2 RRAGD RRBP1 SCN3A SEC61A1 SEMA4D SEPTIN1 SERPINB1 SERPINB5 SESN2 SFN SH3BGRL3 SH3PXD2B SH3TC2 SHOC2 SIRT7 SLC25A1 SLC25A30 SLC26A7 SLC2A3 SLC35A5 SLC6A16 SMARCC1 SMIM14 SNAI1 SOS2 SOX5 SOX9 SP1 SPRED1 SRGAP1 STX1A SYNE2 SYT1 TASOR TFAM TGFBR2 TIMP3 TLR4 TMOD2 TMOD3 TNKS2 TNS4 TPM1 TRIM2 TRIM9 TRPM4 TSHR TXNIP UGGT1 UHMK1 UHRF1 UNC13D UNC93B1 UST VASN VEGFA WASF2 WBP2 XRN1 ZBTB20 ZC3H11A ZEB2 ZNF568 ZNF579 ZNF598
Column: 41380_2024_2484_MOESM25_ESM.xlsx-Sheet1-Unnamed_2

Genes (10): BDNF CXCL8 CXCR2 GAD1 IL6 JUN MYC PPT1 STAT3 TH
Column: 41380_2024_2484_MOESM25_ESM.xlsx-Sheet1-Unnamed_3

Genes (60): ACTB ADPGK AHNAK ASPN BCL2 BRCA1 CASP8 CCND1 CD274 CD44 CD47 CDK6 DMPK DNM2 DRD1 DYNC1H1 EEF2 ELAVL1 EOMES ESCO1 FAM174A FUS GLS GSC HOGA1 HSPA1A HSPA8 JUND LHFPL6 LPAR4 LRBA LYPLAL1 MCOLN2 ODF2 PABPC1 PDS5B PEG3 POLR2A PPHLN1 PPP1R3F RAD21 RHOB RUMY2 SHQ1 SMC3 SNTN SPEN STAG2 SUMO2 TCF20 TFRC TNFSF11 TP53TG3 TSPAN13 TTC17 VPS29 VSIG10 XIAP ZNF704 ZXDB
Column: 41380_2024_2484_MOESM27_ESM.xlsx-Sheet1-Reviewed_RPS_found_in_TCMIN

Paper: PMC11408262
